Paper: PMC12621392 (part 3 of 3)
Source: Rummagene, which extracts columns of genes from supplementary tables. Genes are given as human symbols even where the study used another organism, and not in the table's order.

Column: 12864_2025_12212_MOESM2_ESM.xlsx-GSF-S_72h_2-up-regulated
Genes (389): MT2A, RNF24, CTSC, AHR, HMGN1, NEXN, SPDL1, GCNT1, AOX1, BMP4, B3GNT5, FNDC3A, TYRO3, ABCC3, MARCHF5, ATP1A1, CDC37L1, DCLK1, NT5E, TCTA, FAM167A, HLX, KCNMB4, ADAM15, ITGB4, LMAN1, GCNT4, PTPRQ, SEMA3B, TMEM184C, ELL2, ARRDC1, YEATS2, MANSC1, CRISPLD2, ABLIM3, ALDH1A1, PXDN, LRCH2, PHLDB1, EMILIN3, MAOA, MRC2, ITGA1, CD82, CHST2, PDZRN3, OTULINL, ADGRG6, SMIM14, MICAL1, IKBKB, TCN2, OGN, KLF15, HGF, IRS2, FIBIN, SLC12A2, PRSS23, STIM1, ATP1A2, CCDC68, SBSPON, RGCC, ITPK1, MBNL2, HSPB6, SSX2IP, REV3L, CREB3L2, CPED1, RHOB, DNMBP, RNF167, CD302, DKK1, PAG1, NABP1, ABCA8, SUN2, ISL2, GAS1, A4GALT, ELF1, MFSD6, CSTF2T, NLGN3, F10, LAMC1, WNT5B, IMPA2, FSTL3, TNPO1, TMEM109, THBS1, STEAP4, RCN3, FGD4, NISCH, PXYLP1, PLP2, FBN2, RGS11, LPAR1, TANC1, XYLT1, ERRFI1, ASPN, TENM3, KDELR3, GPR107, MFGE8, HNRNPUL2, MUC1, SVEP1, SMARCD3, LBH, CEP126, ALDH3A1, NR2F1, UGDH, ATP1B1, FLNB, SNCAIP, ZFHX3, ANPEP, COL7A1, GSE1, CERS6, FAH, GFPT1, SEC14L2, SSB, CHST3, TGFBR2, PACSIN2, PRKG1, PON2, ERCC6, LDLRAD4, HACD2, UXS1, APRT, LCLAT1, ARHGAP31, LONRF2, ATG101, SPRY4, LPIN3, EPDR1, CACHD1, C15orf61, PLPP3, POSTN, SEMA3C, LIN7A, ATP7A, BMP1, RPS6KA2, TSC22D3, OMD, NRP1, ADAMTS9, CILP, SLC44A1, SQOR, S1PR1, TIPARP, ARHGAP18, PLTP, ADCY6, ITGA5, ANXA2, GABRE, TCEAL1, GALC, FN1, SRRM2, TMEM178A, EHD3, FOXF1, AR, PLAT, NID2, AOPEP, GRIA1, MYLIP, SPTBN1, FKBP10, SHC1, MORF4L2, WNT5A, CNBP, MAP2, ADAMTS2, CAV2, PRR15, ALDH1L2, MIF, NID1, MAN1A1, FKBP5, SAV1, ADD3, RGS2, MBNL1, TGOLN2, SIX2, PPP3CA, PRCP, MAP4K3, ASNS, PEMT, ADPRH, TBX2, SULF1, ENPP1, TET3, PSMD8, ADAMTS1, KIF26B, HIF1A, CDC42EP3, MYOCD, APBB2, ADCY3, BCL7A, SPRY1, SLC38A1, TNS3, ITGB5, GLUL, SYNGR2, ROBO2, SAMHD1, ADARB1, ARHGDIB, ACVRL1, LAMA4, ABLIM1, CRABP2, PDE1A, PRSS12, FAM20B, RABGAP1, PAPLN, PTGFR, SORBS1, SSTR1, LIMCH1, MTHFD2, ENTPD4, LTBP4, ALDH18A1, CHD9, SLC1A4, MET, CHST11, LGR5, PDGFD, GNPNAT1, COL12A1, TOM1L2, COL4A5, CELSR3, TMEM45A, PCDH18, BBX, THSD4, APOD, ZDHHC8, VASN, STRA6, TMEM102, TNFSF18, COL5A2, STON1, ZBED3, TBC1D19, SLC1A5, TOX, ABI3BP, PLPP5, IKZF2, SYNM, PLXNB1, ANTXR1, ARHGAP29, B3GALT2, LAMB2, NCKAP5, CAT, COL5A1, HS6ST1, ETNK2, SYPL2, TCEAL4, PYCR1, ZHX3, SIDT2, MAN2B2, ECPAS, FAM76B, SLC35A3, LAMA3, ROR1, PKDCC, PCDH7, PLEC, POFUT2, PLCL1, TOR4A, LOXL4, INPP5F, CYP1B1, MFAP2, PYROXD2, AMPD2, CPE, KBTBD11, PDLIM1, FAM107A, TGFBI, WBP11, NRP2, TMEM64, CCDC80, CYB561D1, ERMP1, EYA2, GALNT2, IRAK3, CHD6, FBLN1, SMARCD2, SNED1, KCNB1, LMO4, SLC17A9, SYT1, PDIA5, B4GALT1, PTPRO, ANGPTL1, ARHGEF6, UBASH3B, P3H2, SPART, SH3RF3, SCARB1, MGP, FNDC3B, MMP19, PTGS1, ATXN7L2, RARG, SLC45A1, CCND3, CORIN, SLC38A11, DKK2, ITGB3, EHBP1, KCNIP3, GALNT10, ENTPD6, ARL6IP5, COL8A1, ECM2, PIK3C2A, RAPGEF3, NR2F2, STK24, ADH1B, PIGV, HAND2, ZNF446, IL20RB, GASK1B, IER5, COL3A1, NEGR1, COL11A1, NOTCH3, PLCE1, DNAJB4, TMT1A, LTBP3

Column: 12864_2025_12212_MOESM2_ESM.xlsx-GSF-S_72h_2-down-regulated
Genes (491): ISG15, GAB2, CARHSP1, TMEM132B, BACH1, ARID5A, HS1BP3, LRRC2, CDH13, MAP2K3, RSU1, ACVR1, FARP1, CABLES1, SLC2A1, ADAMTS3, TMEM47, AJUBA, SYNPO2, IPO5, MALL, PTPRK, ATP10D, TMEM63B, BMPER, CILK1, MEGF6, KIFC3, CSTB, KRTAP1-5, FAM110B, CTNS, KRT19, NATD1, FDPS, VGLL3, NDFIP2, FOLR3, VDR, MSN, SNN, ATP1B3, VAT1L, RALA, PCDHGC3, PDCD1LG2, ARID5B, RFX2, C1orf198, CPXM2, LIMA1, LGALS1, BAALC, DYRK2, KIAA0930, CCDC92, PIK3R2, RHOQ, LEPROT, SPHK1, PEA15, ACP5, DTWD1, IL17RB, PLEKHM2, AEBP1, GRIA3, RGMB, RASEF, RAB3B, CLMP, TRAK1, DSEL, INHBB, CLDN11, AKAP6, RTN4, FGF7, ENC1, GABBR2, BOK, TSC22D2, NREP, ESYT1, SCARA3, FTH1, ADORA1, FLNC, EXT1, NRG1, SOCS2, CHD3, C10orf105, FAM171B, SNX8, SPP1, NES, ATP6V1C1, PANK3, IFIT3, C11orf96, ENTPD7, APOL3, PPP2R1A, WNK4, DOCK7, ADGRA2, CSRP2, DEK, C1QTNF5, MSANTD3, USP53, SEMA3A, NDUFAF3, PRELP, FZD7, AP3D1, S100A11, NTM, KLHL21, DENND10, HSPB8, VWF, ANKRD13A, VSTM4, DNM1, CUTA, DAB2, ZNF521, MFAP4, PGRMC1, RTF2, EVA1A, MMP1, MTCL1, RAB3IL1, MGLL, DNAJC25-GNG10, DUSP14, DAPK2, DOCK1, TMEM130, ALDOC, CRYAB, AKR1B1, ABCA5, MVP, BPGM, JAM2, FST, DYNC1LI1, TPST2, GPR176, SYNJ2, NR3C1, LAYN, RTN4RL1, MYO1D, CDK4, ANXA6, SDCBP, SH3BP5, IFI16, FLG, YAP1, TSPAN10, COTL1, TRAF5, PTPRM, BASP1, RAB33A, NEK7, RXRA, HDAC9, DNAJC13, TMEM131L, MYH9, PDE4DIP, ARL4D, SLC1A3, MRGPRF, USP54, WDR26, DOCK10, DPYSL3, HMGA1, MYO1B, IFITM1, PALLD, ADGRB2, ATP2B4, PTEN, IRS1, CARMIL1, LZTS2, RBM24, SOD3, APP, ACO1, PATL1, BST1, COL27A1, GABARAP, SNTB1, CFL2, AHRR, LUM, SELENOK, HUNK, CD36, RASSF8, MXRA5, EPAS1, TPGS2, MYOF, SIRPA, CNST, CDCP1, MAMLD1, MAP3K20, ACTC1, FGF13, STING1, SNX9, APBB1IP, SH3BGRL3, CELF2, LOXL2, LEPR, SYNC, NDRG1, GSTO1, HSPA1A, HAS2, ABHD17C, SNX18, HEBP1, LIPA, NPTX1, FGF5, SERPINB2, ZBTB38, MMP2, TMEM123, CCT3, PLEKHO1, PKIG, RARRES2, NLRP1, ATP6V0D1, FIG4, TRIM2, APCDD1L, BMP2, OPTN, NDRG4, PDGFRB, SATB1, HLA-C, GLS, MAP3K7CL, HLA-B, CLIP2, HSP90AA1, COL6A3, ZYX, POU2F2, RAB31, TGFBR1, RPS6KA3, ITPKB, PLPPR4, GPR37, SQSTM1, MYO1E, PKP4, FNIP2, WDFY1, NFATC4, PXK, AK4, GSN, GPRC5B, CYBRD1, TPBG, RNF11, NEDD4L, DNAJB6, KIF17, ARF6, DAB2IP, PALM2AKAP2, SERPINB7, ACKR4, ELFN2, GBA1, ITGA7, SHMT1, CAMK2D, ETS1, TP53I3, TMEM50A, OSR1, PINK1, DSTN, EFR3A, AIDA, TTYH3, UAP1L1, GPRC5A, CNOT12, TFRC, EPB41L3, RND3, RELL2, RCAN1, NFASC, SNX3, IL6ST, HYCC1, SLC8A1, DUSP3, ANXA5, PAFAH1B3, DSTYK, VAC14, PRPS1, ZDHHC2, SEPTIN9, CCDC50, S1PR3, SUCLG2, RRAGC, PAPSS2, DRAM1, KANK1, GRB10, KIAA1549L, RCAN2, GNPDA1, TNFRSF21, MRPS24, PLCD3, AP1S2, VEGFC, JAK1, SLC16A2, CSDC2, IGFBP4, TRIM8, DMKN, IGFBP5, HSPB7, TLK1, PTPN14, CTTN, ATP13A3, NCS1, GLIPR1, RUNX1, KIRREL3, KIDINS220, MARK3, DENND3, CEMIP, PRNP, PKM, L1CAM, LCNL1, ARL4C, ITPR3, PDGFRA, ASAH1, RAB32, PTDSS1, IFIT2, TMTC2, HK2, RASSF3, SYTL2, SH2D5, LDAF1, CHDH, OLFML2A, SPEG, IFITM3, AGTR1, HMOX1, IQGAP1, NPC2, PIK3CD, AKR1C3, PERP, FABP3, MAGI1, LAMTOR1, NTF3, LPXN, IFIT1, HDAC5, WASHC2C, MRPS6, SLC27A1, RHOJ, GREM1, GNS, PIK3IP1, TNFRSF19, TMEM200A, SLC39A8, VAT1, RRP36, DIPK1A, SETD7, SOCS5, NHSL3, NR1D2, EIF4E3, CTNNA1, PAM, OSBPL3, MARCHF4, CPEB1, LRRC32, WNT2, RNH1, CLEC2B, DPP4, CNTN3, CNN1, WLS, LIMD1, RAB7A, KCND3, VGLL4, EHD4, CD63, PTGDS, TUBA1A, QPRT, LMNA, LRRN4CL, CA12, ATP8B1, MGAT4B, IRAK1, CORO1C, ZNF106, ENPP2, TNIP1, FMNL3, STK40, TPM4, SPOCD1, CDK14, TNS2, LACC1, CAPZB, CTSK, ZFP36L1, HADHA, LOXL1, FRMD4A, S100A4, PTPN13, SNX29, MAP2K6, SRC, SLC40A1, PPIA, AP2M1, SAMD4A, ARHGAP17, HK1, HSD17B14, CAP2, HSPA8, TNFAIP6, GNG12, GPER1, EREG, SUN1, BMP2K, LITAF, SLC25A3, GALNT5, ARHGEF40, SDC1, HERC4, CLIC1, GNPTAB

Column: 12864_2025_12212_MOESM2_ESM.xlsx-Log2fc_0_5-up-regulated
Genes (69): ADAMTS1, LIN7A, DAPK1, CCDC68, KIF26B, PSD4, ERCC6, SULF1, ATP1A2, P3H2, ABTB2, RGCC, KCNB1, ENPP1, TENM3, TCN2, ADRA1B, HSD11B1, CDKL1, SLC12A2, S1PR1, IRS2, MAOA, HS6ST1, NID2, NEXN, CD82, SLC38A11, CCDC85A, APOD, ASPN, NR2F1, FKBP5, GCNT1, OTULINL, HACD2, CRISPLD2, CILP, IMPA2, SIX2, CAT, TMEM64, CHST2, AOX1, PKDCC, SORBS1, GASK1B, MT2A, PDLIM1, KCNIP3, SQOR, NPR3, REEP6, ABCA6, GRIA1, STEAP4, MYOCD, SAMHD1, DIO2, SEC14L2, FAM107A, NEBL, IGFBP2, ABCA8, RASL11A, RGS2, CERS6, GLUL, OMD

Column: 12864_2025_12212_MOESM2_ESM.xlsx-Log2fc_0_5-Unnamed_2
Genes (77): CRISPLD2, GCNT1, PDGFD, ASPN, RGCC, S1PR1, HACD2, PLCL1, HSD11B1, SLC2A5, RASL11A, P2RY1, CAT, ACTG2, TCN2, ITPR1, FAM107A, GRIA1, SCARA5, SLC12A2, ENPP1, CHST2, OMD, TENM3, MT2A, TCIM, P3H2, SAMHD1, RGS2, ABCA6, CD82, CCDC68, SYBU, MAOA, SEC14L2, MYOCD, ADRA1B, IRS2, OGN, IMPA2, GLUL, SORBS1, STEAP4, OTULINL, ADAMTS1, PTK2B, NPR3, IGFBP2, CILP, NID1, FKBP5, ABCA8, GPM6B, F10, HGF, PDLIM1, NR2F1, APOD, ATP1A2, CERS6, SULF1, DIO2, B3GALT2, ERCC6, PKDCC, ISL2, CDC37L1, AOX1, SIX2, TMT1A, AFAP1L1, LRCH2, PTN, KIF26B, ETNK2, NEBL, SLC38A11

Column: 12864_2025_12212_MOESM2_ESM.xlsx-Log2fc_0_5-Unnamed_4
Genes (49): ADRA1B, NR2F1, CD82, ASPN, PLPP3, S1PR1, STON1, HAND2, FIBIN, SYT1, GLUL, DCLK1, OMD, IMPA2, KCNB1, SLC38A11, REV3L, APOD, GASK1B, PRCP, TMEM64, SORBS1, P3H2, CILP, FKBP5, PCBP3, CERS6, AOX1, ERCC6, MGP, MAOA, SAMHD1, TCN2, KCNIP3, CCDC68, NLGN3, ENPP1, RGCC, OTULINL, MYOCD, SPRY1, ISL2, FAM107A, KLF15, PAPLN, KBTBD11, SEC14L2, PDE1A, KIF26B

Column: 12864_2025_12212_MOESM2_ESM.xlsx-Log2fc_0_5-Unnamed_6
Genes (54): STEAP4, MYOCD, ALDH1A1, CILP, CD82, PRR15, ISL2, AOX1, ERCC6, PDE1A, DCLK1, OMD, PLPP3, OTULINL, CCDC68, FIBIN, CERS6, IMPA2, PTPRO, PLAT, GASK1B, FKBP5, KCNB1, FAM107A, STON1, ROR1, MAOA, SPRY1, ATP1A2, KCNMB4, MAP2, NID1, KIF26B, REV3L, HGF, PDGFD, ASPN, ITGB4, NR2F1, NLGN3, SORBS1, APOD, PRCP, CORIN, TMT1A, B3GALT2, ENPP1, LGR5, SLC38A11, PAPLN, ADH1B, MGP, RGCC, TCN2

Column: 12864_2025_12212_MOESM2_ESM.xlsx-Log2fc_0_5-Unnamed_8
Genes (22): MAOA, SORBS1, FKBP5, APOD, CCDC68, RGCC, MYOCD, AOX1, CD82, SLC38A11, IMPA2, TCN2, OMD, FAM107A, NR2F1, CILP, CERS6, ERCC6, ENPP1, KIF26B, OTULINL, ASPN

Column: 12864_2025_12212_MOESM2_ESM.xlsx-Log2fc_0_5-down-regulated
Genes (19): MMP1, STC1, DUSP4, NPTX1, COLGALT2, HUNK, CD36, POU2F2, CNIH3, L1CAM, MFAP4, PRELP, RHOJ, SLC1A3, TMEM131L, C10orf105, FGF13, SOCS2, CPM

Column: 12864_2025_12212_MOESM2_ESM.xlsx-Log2fc_0_5-Unnamed_12
Genes (28): CPM, SERPINB7, ADCY4, NPTX1, BAALC, PRELP, RHOJ, VWF, L1CAM, HUNK, FGF13, DUSP4, LY96, SLC7A14, SOCS2, POU2F2, ELFN2, ENC1, TMEM131L, MMP1, ADORA1, MFAP4, CSDC2, STC1, CD36, NTRK2, EREG, AKAP6

Column: 12864_2025_12212_MOESM2_ESM.xlsx-Log2fc_0_5-Unnamed_14
Genes (17): KRTAP1-5, RASEF, ENC1, HAS2, L1CAM, TMEM131L, RCAN2, BMP2K, PRELP, KRT19, MAP3K7CL, IFIT1, IFIT2, PRPS1, SH2D5, CD36, DAPK2

Column: 12864_2025_12212_MOESM2_ESM.xlsx-Log2fc_0_5-Unnamed_16
Genes (22): HAS2, CD36, KRTAP1-5, PRELP, L1CAM, SOCS2, CSDC2, KRT19, CA12, MFAP4, RCAN2, OLFML2A, IFIT2, HUNK, NEDD4L, SERPINB7, FOLR3, RHOJ, SH2D5, IFIT1, LCNL1, RASEF
